Source: Rummagene, which extracts columns of genes from supplementary tables. Genes are given as human symbols even where the study used another organism, and not in the table's order.

Genes (936): CHCHD10, BANP, LOC122513141, ARHGEF16, FRS2, ZNF883, TMPRSS13, LGMN, GLRX5, TBC1D15, GPR176, MRPL12, DDX6, TBC1D19, EHBP1, CRADD, INVS, AKAP12, ZMYM4, TOMM40, TMED8, ITIH5, ZNF570, SEL1L, COL7A1, ISM2, LHX8, BORCS6, GTF2E1, ATMIN, LRRC38, ZCCHC8, LOC102723451, CPA5, YIPF5, TPPP, ATP1B2, GPATCH1, B3GNT6, NR2C2, SOX17, MALSU1, GABRA4, FBXL12, HOMER3, PPP4R4, EGR4, SLC30A2, SBNO1, SMPD4, RPTOR, SPIN1, PRDM4, POMT2, SOS1, FGFBP2, EDIL3, ZBTB8A, DRD4, ATP6V1B2, TULP4, MON2, HNRNPH2, ZNF397, FGF21, ADAM17, RBSN, DHX29, CHRDL2, TRH, ADAM10, BMPR2, PDE8B, ARID4A, NFIB, NCOA1, LAMP2, ALDH1L2, AKAP17A, MUC20, CKS1B, GPR137B, SERPINB8, KCNMB3, CCNO, SMCO4, CFAP97, RGS7BP, DDAH1, HSPB6, MTA1, FNBP1, AEBP2, NAPG, GFI1, SOAT1, C8orf44-SGK3, PJA2, TFPI, BTN3A2, ELF2, UQCC2, KCNK4, BCS1L, TAMM41, FOLR1, RGS9, MT1H, FGF10, AURKAIP1, SDF2L1, RAPH1, SLC25A39, BOP1, RPUSD2, MT1E, PPP3CA, MVK, STARD4, SLC25A10, TNKS2, ZNF845, CARS2, MED13L, BRWD1, SMIM32, ZBTB43, ZNF44, FAM162A, UTS2R, RTF1, LVRN, PANK1, H1-2, SERTAD4, CSK, ATRX, TAS2R4, ZC3HAV1, KCNA1, ATF6, BDH1, ZNF490, MRPS9, BACE1, QPCTL, PLEKHJ1, SEZ6, H3C10, DLG2, PIGZ, SCRN1, CEP83, ULK3, MPZ, AUP1, ENPEP, BAG4, CAPN15, IRX2, PMEL, SLC6A8, C3orf62, DSTYK, MTFP1, MRTFB, MANEA, PCDHB3, KANSL2, MRPS34, MAN1A2, GABRE, GNPTAB, LRIG2, B3GNT8, CCDC33, HMG20A, RAP2A, C5AR2, ZSCAN30, PTPN11, LTBP2, INHA, SLC26A6, FMR1, NEK1, BAZ2B, CXADR, TMOD2, AFAP1, TPI1, CISH, TLCD1, ZNF773, SLC16A2, ZNF684, NOL4L, MAMDC4, ERCC6L2, LIPT2, RPUSD3, CNOT6L, FBXL2, TRIM11, UCKL1, KLHDC7B, TRAPPC6A, SCN2A, ATP5MC2, NTF3, TECR, SCARB2, KLHL17, GPS2, TMX4, HIKESHI, TBX4, GRIA3, NRIP3, LIN7C, ASPN, SETD2, ARRDC1, NR0B2, GEMIN7, ABCA1, TNFRSF4, FBXO36, GAS2, EXD2, IL1RAPL2, RPP30, EMC1, PMF1-BGLAP, SUZ12, ARB2A, LMBR1, CPSF1, UGGT1, C1QL1, GPR155, TRAP1, RTRAF, APBA1, SLC11A1, MRPL39, ZNG1F, RAB33B, PFN1, INO80C, ZDHHC16, UBA6, JUN, WDR77, IPPK, BTN3A1, EXOC1, XIAP, ATRN, FAM171B, TAF10, MBLAC2, FYTTD1, TUB, RNASE6, ACAP2, ZNF45, GFER, CDKL2, NEK3, BARX1, SCAMP1, PAGR1, ZNF576, HOXB5, ZNF219, BICRA, PLXDC2, CNNM4, TAF13, CHD2, SLC9B2, RNF181, SPOPL, SP7, ENOX1, PRKG1, MCUR1, ANKRD17, SLC39A2, DCXR, ASXL2, DUS1L, PPDPF, LYPLA1, SAP18, ZNF70, NBAS, ZNF625, RAD50, PIP4K2A, PRSS22, FANCE, SLX9, TBR1, GAPDH, C6orf89, S100A3, CNP, HES1, ERCC6, GLRX2, RHOT2, NOC4L, LSM4, NT5DC3, CPXM2, STS, GPR21, COPG2, MT1F, AARS2, NSDHL, RNF121, FAM20B, EIF4EBP1, NBPF10, AIFM3, SLC7A14, APPL1, RAB3GAP2, ANKIB1, RAB14, IER2, PLAC8, PLEKHH1, MRPL4, COL4A3, KDSR, CCDC6, SLU7, TMEM92, POU5F1B, NPEPPS, MRRF, C1QBP, MT1G, PHACTR1, SLC45A3, NUDT15, ABHD2, VEZT, TSEN54, ANKRD42, ZNF34, MARF1, HSPA1B, CPLX3, HEATR4, CRACR2B, ZNF284, FOXF2, SKIL, LRRC58, SRPK2, AXIN1, APPBP2, RDM1, ZNF518B, SIX5, PIDD1, PLEKHN1, NOTCH2, SDHAF2, MED13, TJAP1, ZNF805, ERBIN, MRPL46, PKIB, INMT, RETREG3, THUMPD1, NUTM2E, WNT8B, DSC1, PAN3, STX7, RDX, PTH1R, SELENOO, U2AF1, PGAM1, TRABD, ZC3H6, ZNF543, USF3, S100A1, ATP6V0D2, MRPL32, STOML2, IER5L, ZNF628, PDE4C, MSX1, ATAD3B, RBM42, PHIP, GMFG, DHX34, KLF16, MPLKIP, DUSP2, TRIAP1, TUBB4B, SMARCA1, FKBP4, IRAK1BP1, JCAD, NPPB, POGLUT1, LRR1, CEL, KLHL5, SLC13A4, AREL1, KIF3B, ACER3, RAB31, PCDHGA10, COL19A1, CAPN12, CYP20A1, NFKBIE, H3C13, NCBP2AS2, CPOX, STX10, RBM43, SFT2D2, STAG1, NOTCH2NLB, RALY, MRPL2, PCDHA2, MICU3, ENTREP3, PROSER2, ATP9A, LIFR, POLK, STK17B, HNRNPAB, ICA1L, FAM110D, NNAT, ANKRD28, STARD10, AKAP10, CD47, ORAI1, PTPRCAP, KDM5A, CEP85, ZNF547, LRP12, NOTUM, EIF6, POLR3E, HEY2, SLC23A2, MPST, NSMCE4A, GLRX, LRRIQ3, ATP6V1C2, RPP25L, HECTD2, MECP2, JHY, LONRF2, HEXD, KRABD5, POLRMT, FAP, ABHD16A, ENGASE, ST7L, ZNF787, NOMO3, PAFAH1B2, TBC1D26, CRCP, TRMT1, MIDEAS, NCOA3, CHIT1, PLOD1, FAM91A1, VPS35L, SIVA1, FOXP1, ARID3B, ARPIN, TYW2, CLSTN2, ZBTB11, MTG1, TRAM2, URB1, SERINC1, ZCCHC10, TMEM268, RGS22, TMTC3, RUFY1, TGFBR3L, WDR36, LYRM2, BLTP3B, TBC1D5, BMPR1A, MRPL54, AFG2B, BRD10, HGD, SNRNP70, GOLGA7, CCDC43, MTURN, HEATR3, RFTN1, MTMR8, MRPL11, PREPL, CD163L1, MAP2K2, PDE4A, KCTD2, SYNJ1, SDE2, NDUFAF2, GDF15, SMAD9, MYOC, HSPA6, KEL, TSPYL1, WLS, CDC27, UVRAG, MAP4K5, NF2, MANF, RSF1, VCPIP1, ZBTB37, ISG20, ALS2CL, KCNH6, B3GLCT, SEC62, GPALPP1, UBE4A, SLC9A6, CRYM, MLNR, PITPNM1, ADGRL2, COA4, ASPSCR1, CHMP4C, EXOC8, POLR3B, MATCAP2, PHB1, H2AC6, TOR1AIP1, SNRPC, ATP7A, C6orf62, VPS53, MSX2, SAFB2, ZFP36, OGT, SLC29A2, CITED1, USP32, NAGS, GRWD1, CCDC137, WDR7, GTPBP3, ZFP91, GLTP, SESN1, MTMR1, TM7SF2, GPLD1, ATF7IP, BCLAF3, VGLL3, SP2, CAD, VAMP4, ZNF25, SCLY, FAM199X, CEACAM19, AKAP11, RAVER1, SNX6, EIF2S3, ZHX3, TNFRSF10D, HOXA13, CDK20, PGP, CNOT2, PDCD2, SCN9A, PRELID1, MAP3K11, TOR1AIP2, ZNF230, ZNF426, CTSZ, EEF1AKMT3, ENY2, TUBG1, WEE2, SEC24B, GRIN2B, AURKA, IL1RAPL1, SNX27, FSBP, ANOS1, CTTNBP2NL, TTL, PRDX1, NEMF, TMEM252, MAGI2, MT1M, AHCYL1, TLNRD1, USP13, ANKRD1, AZGP1, HOMEZ, MTRF1, GOLM2, TAOK1, CXXC1, GTF2IRD1, MAP3K2, STMND1, HDHD3, ARID5B, SLC39A9, RLIM, ANAPC4, TSEN34, ATF7, DDX17, PLEKHM1, RFXANK, THSD4, CD99L2, CDC37, BBS2, CA5B, CEACAM1, FKBP9, RTL6, RAB44, TRAF2, GSTP1, PNPLA4, ARAP2, ZNF557, ZBTB6, TNRC6C, PCDHA1, BCL2L12, ZNF609, NHSL1, SLC39A10, PHC3, OTX1, LRTOMT, KIAA2013, ZFYVE9, KCNAB2, AK2, E2F4, LCN15, SLC35A5, EPM2AIP1, HSD17B7, ANKRD9, PPP1R9B, SERTAD3, SH2D2A, RNF20, ZBTB41, C2CD4B, CORO1C, ERICH1, HSPE1, VPS37C, CCNT2, SESTD1, FAM13C, ZNF30, ATF3, IMMP1L, HOXA5, FDXACB1, AKT3, DENND10, ZDHHC4, ZNF285, FBXO2, DCUN1D4, DSG3, NUDCD2, AHI1, TADA3, SHKBP1, SARS2, PDZD8, PNPO, RASSF8, METTL22, USP50, PSMA3, HMBS, TACC1, NBPF20, IL4I1, ZMYM1, MBD5, ARL13B, HLA-DQB1, CDC50A, BRINP2, SLC37A3, ARID3A, HPSE2, MIER1, TUFM, KIAA0586, SP5, TCAF1, NFIA, ABCB9, KIAA1143, SNRNP35, ZDHHC11B, ARTN, GPRASP3, PRPF31, TRIQK, PLA2G3, TRIM66, SLC25A53, BCL6B, TRAPPC12, STAB1, SCGB2B2, PUSL1, RAB30, CSTB, FTO, SMAD4, RPS27L, ZCCHC7, CAPN3, RAB20, PEX12, NR2F6, PIH1D1, VTI1A, DEPDC5, CDK2AP2, MTMR3, PAPPA2, SLC30A4, TPO, PTPN22, BRD8, TMEM41B, ZNF713, SLFN5, NFKBIB, SLC30A9, CLTC, SECISBP2L, CLEC2D, HCFC2, CFAP221, ATP2A3, BCL2L11, ADGRL1, DTX2, THRA, ITPKB, PGAP2, MARCHF1, RAB2B, SOWAHD, GPATCH2L, TTC29, PRICKLE2, SCRG1, TBC1D32, RPL7L1, ZFP69B, NFAT5, PDK4, NAPRT, YTHDF3, PFKFB4, LYST, BANK1, NTMT1, VDAC1, ROBO1, PIM1, SAMD8, CACNG3, FNIP1, REXO1, AKAP5, BTBD9, SOCS5, DCAF1, ZNF347, AFF4, CERT1, OTX2, ZFP14, ZYG11B, PCBP1, DMAC2, ATP6V1A, C15orf40, NOSIP, ADM2, GCDH, GLG1, ATG2B, CFAP418, RNF182, LRP6, PPP1R9A, B4GALT2, AVPI1, GSC, CHCHD1, PCLO, BRMS1, ZNF37A, BOD1L1, GJA4, FAM185A, PCDHA4, INSL3, NAPSA, CSPG4, FGL2, NDFIP1, OCRL, CAT, CDC42, FAM193B, SYMPK, AP2B1, PIKFYVE, SLC35D3, ALLC, ZFP2, GTF2H2C, FBF1, SRR, TUG1, PLAGL2, HPS6, BAX, ST3GAL5, SPTBN4, NCKIPSD, PRDM15, INTS1, ZNF619, TOMM20, LARP1, EXTL3, MTDH, PPP6C, CCNJL, BYSL, MDK, ZBTB24, HMSD, P2RX7, SH3BP1, SNRK, PPRC1, WIPF2, PIM3, DENND4A, SLC35F6, C21orf140, ZNF441, ALDOA, ATP11B, KLHL11, TMEM11, PHF3, PPIE, PMCH, DPM1, FOXRED1, EPN1, SEMA6D, APC, COL22A1, EBNA1BP2, SHISAL1, NUDCD3, ARSB, MFRP
Column: PMIC-25-e202400241-s001.xlsx-Flight-Differential_Expression_Analysis

Genes (2426): ZC3H12D, KCNJ11, ST7L, FHL2, DCPS, LDHD, MBLAC2, TMEM120A, POLR3B, ITGB8, SLC6A13, NEDD8, ZNF787, EMC9, FAM151A, ATP5MF, PPP4R1, GNB1, PDZD8, COA1, ATP23, HELB, KBTBD7, CORO6, USP28, TAOK2, UPF2, PRSS35, FDXACB1, SMYD2, RABL2A, GP1BB, PTPN4, SKI, WDR36, BCAP31, MYO18A, MRPS24, SRSF4, ADCY6, POLR1B, RIC8A, C22orf39, NOL9, CLYBL, MAT1A, UPF1, AKR1B10, TAS1R3, BCAR1, ALAS1, BLVRB, RNPEPL1, CCDC134, FANCE, ETV6, EXOC6, MKKS, C1GALT1C1, TMEM11, TMEM219, ALDH2, ERCC2, DNAH5, MZT2A, FAM162A, DYNLT1, KCNAB2, DENND2B, CCT4, STIMATE, SLX9, ABHD2, INPP5A, ASB2, EIF2S3, GCC1, DBP, DNAJC4, MEAK7, VWA7, ICA1, SNED1, TAT, CYP27B1, HEBP2, NUFIP2, GEN1, MAFG, MRPS34, ZNF625, EME2, CASQ2, FAM135A, GNAQ, MC1R, MRPL44, MYO1E, NHLRC3, PDK2, TMEM223, FTH1, ZFP64, RPS27L, SUCLG1, IL36R, LMLN, AKAP11, SMG1, NT5DC3, KIAA0825, USP50, C19orf12, CFB, HAUS3, HDIP1, HPSE2, C19orf47, GAB3, RCSD1, LPCAT4, MATN4, EIF4G2, FITM1, NPHP4, NDUFB11, TMEM53, AK2, CLEC2D, PMP2, TACC2, SAT2, LRRC2, MACROD1, UBE2D2, ANAPC16, FLT1, CFDP1, ASNS, SLC3A2, MMP16, APOA1, MTF1, GSTO1, MRPL35, NPIPB12, TXNIP, RSPRY1, IFNAR2, ZBTB48, PSMB10, PPP2R3B, ZNF326, PTGES3L-AARSD1, TTC39A, FDX1, NUDT7, FTL, CAP1, KCNA2, VTI1A, LGI4, NQO2, ARFGAP3, SOAT1, AURKC, ANKLE2, NR2F6, VCAN, SCRN1, PGAM2, VGLL3, PROC, INCA1, RAB42, PEBP4, RBP3, APOA4, HLCS, SERHL2, NBPF19, COG2, ERBB4, VWA8, PTGR1, PRH2, RBFOX1, CHCHD1, PNPLA4, PLGLB2, IRX2, PIR, LRRC58, KYAT1, WDFY4, C14orf180, REX1BD, BAX, KLHL30, OAZ1, ADSS1, HCK, LCN1, TMTC3, LIPC, LIN9, ZFYVE9, TBCEL, RILPL1, HYCC1, ABCA1, FICD, SRSF5, C8orf88, NUDT6, SLC22A9, PCLO, TTC34, HABP2, SPRING1, KDM5C, NRDE2, POTEF, RNF111, PDK4, FKBP4, HPS4, HPRT1, FRMD8, ARG1, ERBB2, SLC30A7, UVSSA, NLRC5, CDC34, KLHDC4, RANGRF, PCARE, ISM2, ZNF133, TWSG1, CYB5A, FOS, CRK, AGT, PAIP1, ZBTB43, TRAP1, MALSU1, ATP6V1B2, MTUS2, TRH, SMTN, SLC35A5, JRK, PRXL2A, ENDOG, PIGM, TRIM33, CHI3L1, TRPS1, CYB561, THOC7, PSME1, PDGFC, SORBS1, TP73, ADORA2A, NDUFA12, DDX46, ZNF841, SFXN3, SRSF1, KCNQ1, AIDA, DGCR8, MFF, CUL1, GPR63, NDUFB4, TRIM62, ABHD12, AQP4, NRIP3, STK4, CNNM4, AKAP8, HSPB2, NAA16, RYR2, YBEY, ECHDC3, SH3BGR, METTL5, NOTCH2NLC, ZNF491, CHD2, NDUFC1, IFTAP, WDR35, COG8, BABAM1, BLTP3B, RASL12, BSG, ZNF566, KIFAP3, PHF13, CCDC125, EXOC1, CDIN1, AFMID, FKBP2, EMC1, BBS5, FN3K, KLHL38, FLNB, SLC25A11, YY1, SAA1, TGFBR3L, TCAP, SH3RF2, H4C15, SLX4, MRPL2, GABRB2, CAMK2G, ERCC6, ARNT2, PLAC1, IER3, GJA4, ZNF606, ANKRD36C, ATRN, ITIH2, LYSET, MYO9A, LMOD3, CYFIP1, PRICKLE2, GPX4, TIMCC, EGR4, FBXO40, CHMP4C, COLEC10, PLOD1, ACOT13, MYOZ2, BOLA3, SLC30A3, NDUFA6, ZNF605, ATP8B2, H2BC5, P2RX7, FCRLA, ATP6V1A, MB, FNIP1, ATP5F1E, RAB36, GTF2A2, POGLUT1, RBBP6, SLC37A3, CFAP44, NCOA3, PLCD4, ITPR2, ASPSCR1, C8orf44-SGK3, NBPF3, CYP2J2, CLMP, TAMM41, CCNL2, UHMK1, CEP19, TRABD, TBC1D9B, NTMT2, ZNF30, SAP18, USP16, CCDC22, MARCHF6, ANKRD28, IP6K1, MN1, PELO, TXNL4B, ENTREP1, ETV1, C19orf81, ACADS, YPEL3, PSME2, ARHGEF2, CILP, OSBP2, FCF1, CACNB2, SELL, PHKG1, MRI1, HERC1, DYNLT5, ALDH1A3, TMEM71, VDAC3, FBXO32, DNAJC14, PSMB5, FBXO46, EDN1, SYNC, DIS3, TRPT1, SLC25A5, OCEL1, MDH1, CYB5R3, CIAO2A, U2AF1, PLEKHM1, CARS2, ADAT1, PPM1F, SPX, TIMM23, H1-10, ERCC3, H1-2, ECI1, ZNF302, KLF15, SBNO2, ATG14, AMOTL1, ANKRD44, SCUBE3, SH2D2A, SLC25A4, LAMTOR2, LBH, MANF, ACTC1, RRAD, ANAPC2, G0S2, MCEE, BTN3A1, DHX36, WEE1, CCDC33, TXNL4A, APLNR, RD3L, DSC1, ATP5MC2, AREG, MGA, H2BC15, GHDC, MRPS15, FGF2, CLDN16, MRPS31, NXT2, TAF7, PIGBOS1, SLC38A12, TNNT2, CCDC77, ADAM17, BICC1, ADCK1, COMTD1, PTGES3L, APBB3, KDM5A, FTCD, MED13, ARF3, RAB3GAP2, ZBTB6, RAB33A, LOC114841035, TCTN2, TUSC3, EGR1, HEY2, IKZF2, PDE4A, SPAG1, NEXN, ANKHD1, ZNF280B, GPR17, VEGFB, KLHL5, CHRM3, CERS4, SLC25A42, MYD88, MGST2, MEPCE, KRT10, DHX57, IER3IP1, UGGT1, TNKS2, HEMK1, GJD2, AP1G1, VPS37C, DERL1, WDR81, AK9, HDAC8, UQCR11, ACYP2, A4GALT, UBE2J2, LRP6, FCHSD1, MINDY2, ARPIN-AP3S2, TGM2, SNX4, NINL, TRIM63, HNRNPH1, SNRK, ALDOA, PRUNE1, GSK3B, TPD52L2, C1QL3, FAT1, PAQR7, MRPS6, LAPTM4B, DYRK4, EHD4, PI16, DORIP1, NBPF10, ANOS1, PTPA, PEX12, ZNF570, RAB11FIP2, MRPL15, DNAJC2, HSF1, TRIO, THBS3, MRTFB, RTL6, ANGPTL2, HRC, MT1E, ZNF184, SLC35F2, IRX4, DHX37, ZNF490, ZBTB40, MLXIP, LRP8, ADSS2, HADHB, NOTCH2, TMEM63B, ISCU, PHYH, YRDC, COMMD7, PCID2, CRP, ATP5MF-PTCD1, BMP5, PLBD1, FBXL18, HNRNPH2, ARHGEF11, IL1RN, TTC27, PLBD2, SPRY2, IRX3, CPT1B, PLEKHG4, PHF1, FGD4, SLC39A9, SMIM10L2B, BTN2A2, RBM39, CD47, FABP6, SDHD, CPVL, SNRPB2, ERMARD, XIRP1, GNG13, LPAR3, APOA2, TNRC18, AP2B1, ARHGAP42, SLC35E3, CDPF1, USP54, RALY, LMBRD2, UBAP1L, MYH10, CMTR2, KMT2D, HLA-B, THNSL1, NFU1, TBC1D26, GPRIN3, CCN3, ACTN3, STARD8, MTX2, PTPN13, SMAD4, TTPAL, MRPL16, DAZAP1, NUBP1, HAUS4, PTPRR, ACOT8, PHC3, RTL10, COA6, TRAF2, POPDC3, PEX26, SOX7, HTATIP2, DAW1, COL10A1, GPSM3, B3GLCT, SCRG1, RPP30, TMEM252, RAI14, CFAP144, INHA, CFAP20, EIF1, TMEM161A, ST3GAL3, ACCS, EPHA5, BNIP1, CAND1, MBOAT4, OMD, VEGFD, CALML6, KCTD16, BTK, IRF6, UQCR10, ATP6V1C2, CDC14B, LRRC14B, TALDO1, PRXL2B, TMEM43, PLEKHA7, SLFN5, GSR, UTP20, DHX33, TMEM268, MCRS1, CSGALNACT2, DDX21, BCKDK, HHIPL1, IFT70A, GCNT2, CCDC6, ZBTB22, SOX17, EGF, ARG2, GLRX, UTP25, TAS2R3, TMEM65, MRPL20, MDK, MORF4L2, ZNF546, NF2, KALRN, CAMK2D, TAS2R4, ARFGEF3, GYG1, KCTD2, AKAP13, TTC14, DEFB1, STXBP6, SHPRH, MCHR2, C2orf92, GPN3, RNASE6, CMC1, LARP7, AKR1A1, ITGA7, TRIAP1, ZFP41, UBB, HSPB7, ZFYVE26, AUP1, ZFP57, EMC6, ATP5PF, FAHD2B, UNC119B, KLHL41, TTL, PDE8B, TCP11L1, NDOR1, FAM227B, ZNF397, NOL7, RIMBP3B, DHX32, ITPRIPL2, RPL39L, ATL3, ANKRD13C, ZNF343, BCKDHA, ELP5, POLR2J, ADRB3, ARB2A, SMIM19, RNF103-CHMP3, TESC, HEATR1, CLCNKA, CCNG2, APCS, LYRM1, CHD6, TRHDE, CCDC170, HOMER1, SCN5A, CCDC15, DECR1, KLHL11, ZNF260, LYST, CSRP2, HEXIM1, LOXL4, MICOS13, BOD1L1, FRA10AC1, UBAP1, SLC17A9, ETFB, ATP5PO, AHSG, NCBP2AS2, TAF10, ANKRD36, HEATR3, STK3, OCRL, CCL26, CMC4, ZSWIM7, SLC71A2, FMC1-LUC7L2, RASL10B, PTGER2, HSD17B4, HIBCH, NDUFAB1, METTL23, ACTR2, SDHB, COX14, HEYL, DRAM1, C21orf140, NPIPB13, FHIT, OVGP1, INVS, HEPH, PSMD6, GATC, AREL1, SMIM30, MT1G, TULP4, DDAH1, SKP1, MYBBP1A, RPP14, SPATA9, ATP2A3, RRP12, CLGN, EIF2S2, RPS19BP1, ZDHHC4, ADCY5, ASPN, ISYNA1, CNOT11, NEK3, ERV3-1, GAPDH, KIF3B, COX6B1, TMEM40, RAB22A, PPM1J, MRPL34, CEP15, CTTNBP2NL, POPDC2, COMMD10, CHRDL1, SMC2, DYNLT4, ORAI1, TMPRSS13, MRPL36, COMMD6, PRR14L, ZDHHC17, NDUFAF4, KAT14, TMED8, ECH1, CHD5, DNAH14, GABARAPL2, EFCC1, HPX, MRPL21, TUBGCP6, CITED4, C14orf119, TRMT10C, NPEPPS, ATF5, MT1M, PCDHGC5, TASP1, ACO2, GPAT3, RPL38, CORIN, EEF1AKMT3, FAM171B, TMPPE, RBBP5, H2AC7, VGLL4, MAFF, METTL25B, MCUB, TXNL1, HMCES, TCAF1, DMAC2, TAS2R20, LINGO4, RBSN, MAP3K12, SYNGR1, TIMP2, PHIP, TLR6, KDM2A, KLHL20, MARCHF1, MYADML2, POLR1A, FRZB, COX17, PCYT2, DCDC2B, NOC3L, TRMT13, CSTB, SFXN4, PAK2, TMPRSS6, TWF1, ESRRA, FXYD6-FXYD2, SLCO1C1, PROM2, WDR38, TOMM7, ARHGEF26, PRKCH, EPPIN, LSM4, RASSF8, EIF3J, COX6A2, MAGIX, JMJD7-PLA2G4B, MEF2D, NCKAP5L, NKX2-5, LRRC52, TENM3, SLC41A2, DRC5, WRAP73, TASOR, PCBD1, CNP, MRPS2, CHAD, KLHDC10, TNNI3K, GADD45A, FAM78A, TRIM66, YBX1, LMNTD1, SAMD8, STMND1, MCTS1, SYNGR2, PPP1R14A, ACSS2, UQCRH, RASD1, SDF2L1, RBPMS, PLGRKT, NOP9, ANKIB1, CCN2, ZCCHC2, MARCHF11, RORB, ZFP69B, LMOD2, TBC1D23, TRIM74, FAM91A1, NAAA, CYP4A22, ZMPSTE24, H2AC8, IQCK, ZNF141, RNF20, CHMP4A, INTU, VCPIP1, CENPT, GOLPH3, XPC, TPM1, PENK, NAV1, ICAM4, FBXL3, NIPSNAP3B, ERCC6L2, PXMP2, KLHDC2, TFPI2, ZFAND5, SRF, SFT2D2, MAML2, LETM1, B3GNT4, PANK1, RBPMS2, CCAR1, PROB1, LOC102723451, NRTN, CTXND1, RLIM, GSN, ATP7A, ZBTB8A, ARPC5L, TANGO6, BRAP, CYP1B1, POFUT4, RBM24, THUMPD1, ATF7IP, OTUD3, TMEM134, HSD17B8, CLEC1B, ADRA2B, ANKRD61, LTBP2, CCDC142, SOS1, DIPK2A, ARID3A, C20orf202, JAGN1, ACTMAP, EML2, HRH1, SBNO1, RNF121, ZBTB41, COX7A2L, CLBA1, GLRX2, TRIM73, TNRC6C, PRDX3, VPS26C, TMEM191C, ASH1L, PRDX6, TDRP, GPR155, TIMMDC1, PCSK7, ZIC4, C5orf34, NDUFA2, BAG4, SERTAD4, STAT2, TMTC2, MCRIP2, PMS2, SMIM1, APIP, LRTM1, ITPKB, TFG, SRP19, SH3RF3, BABAM2, GRHPR, BRD8, IL13RA2, VANGL1, VOPP1, ADCY3, FXYD1, ABCB4, ANKFY1, GCK, TAF9, PPDPF, LSM1, MMP3, NXF1, TMOD1, SHKBP1, LY6G5B, DEMA1, NEB, SRSF11, RAPH1, TACO1, ASB11, ZNF684, DPM3, NME4, MRPS7, PER2, STK11IP, MTMR8, NDUFB10, RFXANK, UQCRFS1, ADAM11, VTN, RBP4, HAND2, FRMD5, LOC102724250, ATP5MG, SIGLEC16, NDUFV2, RBM26, KY, NDUFAF8, GLB1L, RCL1, USE1, CD38, NDUFS8, MMP10, KCNH6, FES, SLC23A2, RTL8A, SRP14, TCAF2, VSIG1, CRYM, BBC3, OVCH1, RBFA, UBAC2, CCDC40, GALNT2, LTAP1, GPR176, TADA3, MSL3, GGT1, PBX2, CEL, GPLD1, TRIM24, JUNB, GNPAT, RAB4A, B4GALNT3, TESMIN, MTIF3, SLC27A6, TMEM187, SETD1B, GTF2B, UBXN10, PWWP3A, ERICH1, ST6GAL1, VDAC1, CHAC1, NUDT4, SRL, ANKRD10, ASXL2, PTPN11, UNC45B, TUBGCP5, DUSP2, NFIX, GLYATL1, KGD4, MRPL40, NPIPB7, EVC, GNA12, ALB, ORAI2, DUSP1, TPCN2, AAMDC, GJA3, BTBD18, SPTBN4, SLC5A1, CIC, SH3BP2, ATP2A2, ATXN1L, PAH, RPUSD3, CIROZ, DMAC1, ZFP30, MYBPC2, RNF182, KITLG, TRNP1, INTS6L, SYNE3, NCOR1, DNAJC19, MED18, MTMR14, AIMP2, NTN1, COX7C, GLRX3, TKT, GLB1L2, NUDCD2, B3GNT8, FABP3, RAD51D, TECR, DRAM2, TCF4, RUFY2, CCNT1, NEK4, CNKSR3, HAX1, RHOJ, PRRC2C, ZMYM4, SCARB2, FAM162B, MRGPRF, DHRS4L2, PDCD10, ACAD11, AZGP1, GANAB, HADH, RPS10-NUDT3, METTL2B, AUH, GMFG, RALGAPA1, RIF1, MTERF2, ZNF37A, ISCA2, SUN2, MAP3K14, STAB1, AKIRIN1, ITGA2B, KLHL27, AKR1C1, KRABD3, PGRMC2, SESN3, CBR3, OSBPL9, CLDN6, H1-0, ZMIZ2, KCNJ5, SRXN1, NDUFA11, EVA1C, MRPS14, JUND, TBC1D17, SLC25A33, SLFN12, KIAA0930, CGAS, UBE2G2, BCO2, KIAA1328, CRYAB, ALDH1L2, DCXR, LARGE1, CPNE8, VPS8, IVNS1ABP, GNL1, PCDHB3, MYCBPAP, PAFAH1B2, OTUD5, SNRPD3, PRMT2IP, NR0B2, SMPX, TMEM52B, COPG2, PTGFRN, AIP, LRRC10, CDH16, TJAP1, STK40, DAGLB, ATF7, HYCC2, RBM43, LYPLAL1, RAMP1, DPH3, FBH1, MAP3K2, SDHC, CSTF2T, GRID1, HTR2B, CUL4B, COQ8A, POP1, MRPL19, ANKRD1, COXFA4, NIBAN3, FBXO8, TMEM69, HSPH1, LIMS2, CNTNAP1, SERPINA1, CDKN1A, TNFRSF21, BTAF1, INSIG2, PHYHIP, ASB15, CAT, ASTE1, ARID2, SNX3, MKRN2, LRRC37A3, MAP4K2, ATP5IF1, EIF1B, ERCC5, BZW1, MYBPH, KLHL42, HHEX, ZNF534, AKAP9, CDK20, TBC1D15, MAP2K2, CRELD1, APOBEC2, HSPA5, STRIP2, CKMT2, SLC29A2, TMEM131L, TUFM, DYNC1LI2, SPAG9, MRPS5, CEP170B, SHMT2, SRCAP, C8orf82, RAP1A, BZW2, MAN2C1, SDHAF2, SNRNP35, ARPC1A, GALNT5, ARL11, UQCRB, CDC23, GNG7, ALMS1, TNNI1, COX11, GPAT2, MCUR1, IFT57, ZNRF2, TSTD1, KIF27, EPOR, KRT5, SCAP, MRPL41, NOP10, CAMK2A, ERLIN2, PIM3, CAPN3, SLC39A2, DGKQ, ITGB1BP1, INAFM2, TRIM68, PHC2, SLC9A8, FFAR1, ZNF214, DUSP28, ABHD11, KIAA0753, PTPRG, STARD10, KMT2B, KIAA0232, TRRAP, ISCA1, BARHL1, FBXO41, RPP25L, CISD1, TFEB, RPS7, INSYN1, AP1B1, RMDN3, MRPL22, PPID, HSPE1, TCEA3, PITPNM3, BAZ2B, PYCR3, SLC30A2, SPPL2B, CUTC, NUTM2E, BRI3, SPHKAP, EXOC8, ZNF324, ZNF441, MECOM, HGSNAT, NDUFB6, MRPL10, PEDS1-UBE2V1, TSLIG1, KLHL28, OARD1, PLPP7, HECTD2, NDUFA3, ZRSR2, CPXM2, ROPN1L, TLR3, ARHGEF40, ZNF426, ZNF607, S100A1, AKR1C2, GNAS, ODF2L, GPANK1, ACAP2, ITIH5, MDM4, MATR3, PLPP1, CIB2, NPW, PARM1, UBE2B, TSC1, H4C14, CTNNBIP1, NSMCE2, ZBTB14, TAP2, ABLIM3, CCNE1, PCDHB1, GPR75, TMEM50A, MIEN1, LRRC39, EXT2, AIG1, FKBP3, NT5M, ALS2, IFT56, MRPS9, AHNAK2, STK39, SWI5, TBC1D10C, HSPA6, CACUL1, EFCAB10, ICA1L, DAPP1, HRH2, GCAT, CCDC92, GMFB, COX8A, KANSL3, ATP5MJ, ABHD5, OXA1L, BCLAF3, CARD6, SLN, MARF1, ENO3, ECSIT, ARAP2, STX8, SMIM11, SERPINA6, MUC5B, ARL13B, TSC22D4, PDE1C, RASA1, ZNFX1, HS2ST1, CHMP1B, SULT1A4, ZNF236, HINT1, HOMEZ, ZNF805, CSNK2B, WDR7, NDUFC2, PMF1-BGLAP, NAT9, GRK5, TMC6, TTC16, ZNF587B, GAMT, CRNKL1, UCP2, SLC22A4, MKX, NUDT8, FAM131C, MOSPD2, NDUFAF3, SLC16A2, SMIM10L1, NLGN4Y, SMIM26, RENBP, ABL1, AIRIM, ORC5, PGAP2, TMEM126A, B3GALT1, MFAP5, CA5B, PDAP1, POLR2A, ANKRD9, LRRC75A, CPT2, MRPS11, PIM1, FAF1, EDN3, MAF1, PCNX3, GABRA1, ZNF284, ZBTB8B, RILP, LENG1, ZNF285, CNBD2, PRSS22, TSEN54, MRPL12, MISP3, NECAB3, DUSP18, THAP4, RGN, SLC47A2, ZC3H4, AMIGO3, N4BP1, MYL2, DGCR2, SAA4, UGT1A1, GLIS3, SMNDC1, ASB18, MYOT, DNAJC16, NDUFS7, CEP85, GDF15, GTF2IRD1, ERVH48-1, PAAF1, SBK3, TBXA2R, CACNA1E, GTF2A1, PTGER1, PCTP, SMCO4, ETFA, STARD4, SLC2A6, EGR3, PRKCA, HLF, ZNF418, TRAPPC6A, ADAM23, USF2, SERTAD3, MED11, MAPKAPK3, C6orf62, BORCS5, TPBG, SLC39A10, TMEM143, RHOQ, CEBPG, FAAP100, FAM3A, PACSIN3, BACE1, BTG1, DDX6, SLC25A20, TTC1, LIMK2, STX2, KLC4, ALDOC, PAM16, SRGAP2, NAT10, PIK3C2A, NCF2, ATP5PD, ANAPC4, AAAS, ZNF543, CPSF2, MON2, GPATCH4, CSK, TMEM256, DCHS2, C2CD4D, KPNB1, LIPT1, NOXRED1, CES1, MVB12A, MED9, ZNF573, FUNDC2, PRSS56, TATDN2, PHF10, LDAF1, ASAH1, EEF1AKMT2, MRPL33, HMSD, ZNF19, MAGEL2, DYNC1LI1, LTB4R2, CAB39L, PPIF, PLIN5, ATF4, RIMS1, ZFP14, NDUFA7, LRRC20, HHAT, TLE5, PCBP3, SARM1, TOR1AIP1, ZNF230, BCAT2, RWDD1, PPP4R3B, MRPL13, SELENOO, VWC2, LANCL2, MYH7B, KLRG1, ZP3, VAMP4, HGD, KBTBD4, ESD, MCCC1, CMKLR1, SLC35B4, PCDHA5, PLA2G4C, CLDN1, ZNF276, ZNF709, NAPRT, PDF, CLK4, ZNF783, EIF3K, HIKESHI, RIIAD1, COX7B, CHMP5, TBCCD1, TREM2, INTS6, IDH2, CSMD1, SEC14L1, SDHA, ZNF713, GABRA4, ZNF8, TSSK4, MLIP, RAB5IF, TRIB1, SEMA3A, CYP4A11, ALAS2, MT1X, HIF3A, COX6C, HERPUD1, MORN1, RELCH, UBAC1, KLF6, ETFDH, IL24, MNAT1, DHFR2, PLCB2, GON4L, RAD52, FRMD3, LYRM4, ATP5F1D, RXRG, MARS1, AARS2, GPATCH2, DMPK, CAPN12, NDUFS5, MFSD11, ATP5PB, C12orf57, LONP1, MASP1, CASP9, ZZZ3, ADAMTS10, DYNC1H1, ZNF671, SUPT7L, PRDX2, ZFP36, CPA5, MRPL39, EIF1AY, TTC39C, MRPL55, ZNF333, ZDHHC11B, GNG11, TMEM242, OCIAD1, TBX2, TTC5, KLHDC3, ADM2, KMT2E, WDR3, RAB1A, FAT4, OGT, PTPRCAP, PTH1R, UTP3, AQP10, FLOT1, TMEM217, SGCZ, PPP1R12B, NMU, DHRSX, NNAT, SMS, IFT27, ANKRD54, CXCR6, TMEM163, SHROOM2, NECTIN1, LYPLA1, PIP5K1B, FAM50A, GABRE, FPR1, RASD2, XBP1, ZMYM1, GLP1R, SPDYE10, ACTL10, IQUB, PNKD, SLC9A1, ARL2, HMBOX1, STRADB, ACYP1, MUC1, KMT2A, DSG3, RAD50, SORD, CPNE6, TRIM54, FBXL22, DCUN1D5, PAN3, SIGIRR, ZSCAN20, MT1H, BTBD19, CISH, EIF4EBP1, SLC26A9, SLC16A12, FBXO36, LRRK1, TIMM9, NPPA, POLN, MDH2, KCNIP3, HTT, ABCD2, PPP3CA, SEC16A, LDHB, TMEM91, PLCXD3, CMC2, ACAT1, HPS1, RAB3IP, PIGP, DBI, ZNF813, NINJ2, PRP4K, ATP5MC3, SNTA1, FRMD6, NUDT4B, KIN, PLAGL2, NDUFB7, GPR137B, SNTB2, KLB, PKIG, RIMBP3, NUP98, HDHD3, HINT2, ADHFE1, NFIL3, CYSLTR1, MED23, CDH22, TMEM52, BIK, H3C10, NDUFB9, ZNF304, APOC2, STAG1, GSTP1, DCAF1, TBC1D24, RGS3, PRDM10, UBE2L3, CAV3, LGMN, ATP5ME, RSPH1, RNF123, TAC4, CDK2AP2, SORCS2, IAH1, WDSUB1, SLIRP, TBL2, ZNF699, EXOC7, KREMEN1, PTAR1, TIMM22, ANGEL2, TRIM55, LRP1, ATP1B4, MRPS35, ZNF7, YOD1, ARID5B, EXOSC1, PCDHB11, ACTN2, KYNU, FXYD2, PNPO, SESN2, CFAP184, TEPSIN, GPR22, COPS5, LYSMD4, GPRC5B, DSEL, MFAP4, C6orf141, LCN10, COL19A1, DCHS1, CTF1, LSMEM2, DNAJB11, MSRB2, NFYC, AS3MT, COA4, DMGDH, EGFL7, SIPA1, ZNF621, NUP160, SERPINB8, SENP2, PRSS53, AKR1C3, PHF14, NDUFAF2, MRPL52, ZNF174, KATNIP, CCNB1IP1, CAMTA1, DEPP1, NADK, MGST3, MEA1, E2F7, HSPA8, TEAD3, MOSPD1, ALKBH7, SLC24A1, SLC29A1, DYNLRB1, ZBTB24, OST4, SORBS2, IMMP1L, EHD3, PYCR1, NTAN1, WSB1, LSG1, KIF7, RHEB, MMP19, H2AC25, TRIB3, RCAN2, RAP2B, NBPF12, SLC11A1, MYCBP2, ARRDC4, AVPI1, ITGA9, POLR1D, PPP1R15A, CDK12, TARS3, ENAM, NR4A1, GADD45GIP1, MAGEA2B, HSPB3, FKBP8, PRDM4, FRYL, SLC35F6, DCUN1D3, QPRT, DDX23, CCDC39, NDUFA13, TARS1, ZNF292, SECISBP2L, PROX2, MYZAP, WDR90, MTMR3, BMP1, LIN7C, SLC12A2, EPPK1, MRPL46, COX6A1, AGA, RASGRP3, GPR68, H3C13, ARF1, CLTRN, CA4, SMIM3, UTS2R, COX7A2, PANO1, ZNF557, RAD23A, PLEKHJ1, SEPTIN5, CCSER1, NUP188, ZNF888, BRINP2, TNPO1, TTLL13, PLXDC2, CAMKK2, PHLDB2, C5AR2, JUN, SEC23IP, TMT1B, FGF12, E2F6, EFCAB5, ZBED6, MT1F, PTPRZ1, BRF1, RBX1, TMOD2, FAM185A, AFAP1L1, ZFP36L1, ITIH3, ZBTB11, DBNDD2, DUSP5, MAIP1, GNG5, PTP4A3, JHY, TIMM17B, RBM25, STX7, FAM81B, RTRAF, PFKP, IER2, SLC4A11, TAFAZZIN, RBM19, GPATCH2L, AMBP, URB1, MAP3K5, C7orf57, PSMB4, UQCRC2, PNPLA2, POLR2C, ARL6IP5, FAM53B, TRMT5, DBNL, ZNF432, PCDHGB2, C1orf50, ERICH2, MAN1A2, GPR3, ANGPTL3, TRAF3, DUT, DGKE, TNFRSF4, ZNF507, PROK1, FERMT3, SPATA31H1, RPA3, ZC3HAV1, AMBRA1, MPHOSPH10, SPON1, OR2I1, FAM76B, AXL, STS, SGCA, DOP1B, ZZEF1, SPRED1, PAGR1, MFAP3, KCNK4, MPC2, ARL5A, LRRN4CL, HSPA12A, AHSA1, SYTL5, ZNF768, TNFRSF10A, RTCA, MRPS12, AFAP1, ESYT1, CCDC12, H2BC4, NKTR, ATP5MK, ST3GAL4, ZNF224, RPS23, SOD1, OBSCN, SLC35D2, COQ3, UBD, HAND1, FNDC3A, CREM, TBR1, PRDX1, PDE4C, ZNF358, NBPF1, DDX11, PPP1R9B, CEP164, C6orf136, SLC35D3, CFAP90, BRWD3, MAN1B1, MANBA, STIM2, UBL7, DGKI, CD81, MRPS18A, ENY2, UBA6, DDIT3, GAS6, ZNF324B, KCNJ15, SNU13, CFAP99, PEX7, NDUFB8, GOT1, DPM1, CENPB, MBOAT1, OPN3, EPGN, NBPF20, TBC1D32, PET117, APOE, PDCD11, MYH7, HSCB, PRMT9, NOD1, ALOX15, BDH1, NDUFA1, TF, ARL6IP4, FGF18, ZKSCAN4, LRIG2, AGO1, REPS1, KLHDC7B, RBM3, CLPP, BPNT2, ATP6V0A2, VDAC2, CRISPLD1, TXN, HIGD2A, GEMIN7, CRACR2B, CTH, UGT2B4, COMMD2, SEL1L, IPO5, DSTYK, SUPT6H, CFAP410, HMGN3, TRAM2, ATP6V1B1, CAMK1D, APPBP2, MXRA5, ERCC1, CHD9, S100A13, RECQL, MUC19, ANKRD42, KLF16, DCUN1D2, LACTB2, PGM5, ARFGAP1, RHCE, SSTR1, ANKRD13A, HCFC2, B4GALT6, SELENON, ATF3, NRF1, TCF19, ZNF282, COX5B, FAM186B, ZSCAN25, GPR180, RIDA, AFF4, LGI3, SPEF1, COX5A, SERPINA5, TRIM56, HOPX, STOML2, SLC25A41, ANKRD55, MPLKIP, TIGD6, MT2A, COX4I1, PDPK1, TREX2, ARHGEF18, NDUFS6, NDUFA8, LTO1, EHD2, CUTA, PPP2R2D, STOX2, SLA2, BMP6, TSPAN9, CNTF, CREBBP, WAPL, PPP1R16A, AURKAIP1, PFKM, INO80D, FRS2, ATP6V0D2, SNRPC, APOC1, MICU1, INHBE, EBLN2, CHCHD3, ZNF721, FNBP1, ORAI3, PIGG, APOO, CHCHD10, ALKBH8, NEIL2, GCKR, TLCD4, SERPINB7, TSPAN12, KCNIP2, ZBTB46, JMJD6, EGR2, LATS1, CRADD, SETD6, CCDC141, MON1B, COL11A2, CBX4, H2AC6, RAB28, STX10, PIM2, PPIE, GKAP1, NFKBIB, SAMD15, CCDC191, P2RY4, MYL7, RIT1, ACER3, CNBP, GCLC, SGPP1, TMEM116, PPP1R10, RNF167, WWOX, TENT5C, PHAX, UBE2E1, UBXN1, LOC122539214, ZNF462, HEATR5B, UBA7, SERPINB2, CCN1, NMRK2, RASSF4, NEK11, FXR2, UBE2G1, ZRANB2, AHRR, ZNF511, TMEM88, MUC16, PBRM1, TATDN1, RNF168, VMP1, MMP15, SCART1, GCGR, NDUFB3, EPM2AIP1, UQCC2, KCTD3, AHI1, SHISAL1, WRN, SATB1, EXOC3L2, WDR11, POTEE, KCNA7, JUP, MXD1, SEC14L5, IL33R, INPP5J, TMEM126B, TRIM16, PLN, RAB11A, OSGIN1, PARP14, KLHL15, LRRC70, IL2RB, ALOXE3, NELL2, AKR1B1, NBDY, NFIB, ASF1A, MAP2K5, PGLYRP2, TIA1
Column: PMIC-25-e202400241-s001.xlsx-Post-flight-Differential_Expression_Analysis

Paper: PMC12205274 (part 1 of 2)
